Paper: PMC8709890
Gene lists read by software from the paper's tables and supplementary files (Rummagene). Names were converted to human gene symbols, whatever the organism studied; row order is not kept.

Column: ebc-65-ebc20210026C.nxml--RefMap_ALS_gene
Caption: role in MLR homeostasis along with previous associations with neurodegenerative disease is provided in **Table 2**  MLR-associated ALS genes identified using RefMapABCA1ABCA2ACER2ANXA1CERS5GBA2GRAMD1BLPAR1NAPEPLDNTRK2PLAAPLPP6S1PR3SCARB1SIGMAR1SLC44A1SPTAN1TESK1TMEM8BTOR1A / TOR1BTPD52
Genes (20): GBA2 LPAR1 SLC44A1 ABCA2 PLPP6 ANXA1 ACER2 TESK1 CERS5 GRAMD1B ABCA1 S1PR3 PLAA TMEM8B NAPEPLD SIGMAR1 NTRK2 TPD52 SCARB1 SPTAN1
